Source: Rummagene, which extracts columns of genes from supplementary tables. Genes are given as human symbols even where the study used another organism, and not in the table's order.

Genes (68): ATF3, BMI1, CDK2, CEBPB, CENPA, CTNNB1, DNMT1, E2F1, E2F4, E2F6, EGR1, EHF, EHMT2, ELK1, ELK4, ETS1, FOSL2, FOXM1, FOXO1, GATA4, GTF2F1, H2AX, HCFC1, HDAC2, HDAC3, HEY1, HIF1A, HNF4A, HNF4G, HOXC11, HSF1, KAT2B, KAT5, KLF4, KLF5, LMNB1, LMO2, MAFF, MAFK, MAZ, MYBL2, MYC, OGT, PAF1, PPARG, PRKDC, SALL4, SAP30, SF1, SFPQ, SMAD3, SMARCC1, SNAI2, SOX2, SRC, SREBF1, SRF, SSRP1, SUMO1, SUMO2, SUPT5H, TBL1XR1, TCF7, TET2, THAP11, TRIM28, UBTF, VDR
Column: 12859_2021_4456_MOESM3_ESM.docx-0-TF
Caption: rate of EAC patients. Based on the nomogram, the survival rate of 1- and **3**  Additional file 3. Supplement Table 3. Co-expression regulatory network of 85 transcription factors (TFs) and the 12 prognostic-related differentially expressed immune-related genes (DEIRGs)

Genes (12): ADRM1, AREG, CCL24, CCL26, CXCL1, FGFR4, IL17RB, IL23A, SEMG1, TNFRSF11A, TNFRSF21, UCN2
Column: 12859_2021_4456_MOESM3_ESM.docx-0-IRG; 12859_2021_Article_4456.nxml--Gene

Paper: PMC8559413
